Paper: PMC11089735
Source: Rummagene, which extracts columns of genes from supplementary tables. Genes are given as human symbols even where the study used another organism, and not in the table's order.

Column: 12711_2024_904_MOESM4_ESM.xlsx-Sheet1-Gene_symbol
Genes (72): AANAT, ADAMTS18, ADGRL2, ANKZF1, ATG9A, BMPER, C1QTNF5, CBL, CEP70, CFAP65, CNPPD1, CPPED1, DACH1, DCTN1, DNAJC27, DTX3L, EFR3B, EPHA7, EXOSC1, EZH1, FAIM, FKBP1A, G6PC1, GALK2, HNRNPA3, IFI35, INHBA, LGI3, LMX1B, MEF2D, MEIS2, NAGLU, NAIF1, NCOA1, NOP56, PACS2, PARP9, PCDH10, PCDH17, PCDH7, PCLO, PGAM1, PRKAG3, PTGES3L, RAMP2, RETREG2, RETREG3, RHBDF2, RND2, RPL27, RRP12, RUNDC1, SDCBP2, SFTPC, SHISA9, SLC23A3, SLC25A25, SNPH, SOX5, SRCIN1, SRF, ST6GALNAC2, TEAD1, TRIM9, TTLL4, UBE2O, USP2, UTP14A, WWOX, XPNPEP2, ZDHHC9, ZFHX4
